Paper: PMC8691088
Gene lists read by software from the paper's tables and supplementary files (Rummagene). Names were converted to human gene symbols, whatever the organism studied; row order is not kept.

Column: 12935_2021_2394_MOESM1_ESM.docx-0-Gene
Caption: as follows: 95 °C for 60 s, then 45 cycles of 95 °C for **1**  Additional file 1: Table S1. Primers used in qPCR
Genes (11): DDIT4, ITGA5, SYT7, RAC2, SOS1, RPS19, EIF4EBP1, FGFR1, RPL31, GAPDH, THBS1
